Paper: PMC11914096
Gene lists read by software from the paper's tables and supplementary files (Rummagene). Names were converted to human gene symbols, whatever the organism studied; row order is not kept.

Column: 41598_2025_93167_MOESM1_ESM.pdf-0-immuneGene; 41598_2025_93167_MOESM1_ESM.pdf-1-CASP7; 41598_2025_93167_MOESM1_ESM.pdf-2-CASP6; 41598_2025_93167_MOESM1_ESM.pdf-5-TAB2; 41598_2025_93167_MOESM1_ESM.pdf-6-TAB2; and 84 more
Genes (5): CASP6, CASP7, GSDMD, TAB2, TRADD
